Paper: PMC11005803
Source: Rummagene, which extracts columns of genes from supplementary tables. Genes are given as human symbols even where the study used another organism, and not in the table's order.

Column: KONI_A_2340154_SM1804.xlsx-Supplemental_Table_1-Unnamed_1
Genes (66): ALDH3A1, ALAD, GBA1, B3GNT3, CEPT1, AMDHD2, ACAT1, ALG1, COQ2, AASDHPPT, AKR1C1, AK9, AKR1B1, CDA, AACS, CTH, A3GALT2, ACSS1, ACP1, AKR1C3, B3GALT4, CEL, ACACA, ADI1, ACOT8, GOT1, BCAT1, ATP12A, ANPEP, ALOX15, B4GALT1, AGXT, ACAA1, ACAA2, DPM2, ADPRM, AKR1A1, ARSB, ACLY, DAO, AGMAT, AADAT, B3GALNT2, ADA, ALDOA, BPNT1, ACER1, ABHD14A-ACY1, ADH1A, AGL, A4GALT, B3GALT6, CA1, ABHD16A, B3GNT2, ALDH1L1, ALDH6A1, AOX1, CYP1A2, AGPS, ACSM1, ADO, BTD, GCK, ABAT, ALDH1B1

Column: KONI_A_2340154_SM1804.xlsx-Supplemental_Table_2-Supplemental_Table_2_Hub_genes_of_MEbrown_MEyellow_and_MEblue_modules
Genes (40): ADCY4, GSTM5, GSTM2, CHST9, NPR2, GSTA3, COX4I2, PTGDS, NPL, ACACB, AK8, AK9, AOC3, CYP27A1, ADA2, AK7, ENO4, ATP6V0D2, PLCG2, PLD4, ADH1B, ALOX15, PIK3CD, ASPA, INMT, ACP5, LRTOMT, CA4, PLA2G5, HPSE2, INPP5D, ACSBG1, COX7A1, PYGM, FMO2, PCYT1B, HPGDS, EZH1, ACADL, PLPP3

Column: KONI_A_2340154_SM1804.xlsx-Supplemental_Table_2-Unnamed_1
Genes (39): ARG2, BHMT2, CBR3, GLA, ME1, AKR1B15, NQO1, MGST1, GPX2, MAOA, SUCLG2, TALDO1, UGDH, ODC1, GCLC, GATB, SELENOI, UGT1A1, CMBL, PEMT, UGT1A6, CBR1, FECH, DDC, GSR, G6PD, AKR1C1, AKR1C3, PGD, TKT, IDH1, DMGDH, CYP4F3, PRDX6, AKR1B10, ALDH3A2, AMACR, HGD, GCLM

Column: KONI_A_2340154_SM1804.xlsx-Supplemental_Table_2-Unnamed_2
Genes (171): ATP5PF, GALE, NUDT2, NDUFB7, PIGV, COX8A, SUV39H1, NDUFS8, PPCS, RPN1, ATP5MC1, NDUFAB1, UQCRHL, BPNT1, ALG14, ATP5MC3, QARS1, COX6B1, NDUFA8, CYC1, DAD1, NDUFA3, COASY, ECHS1, MVK, UROD, ALG5, ATP5MG, COX5A, NDUFB6, HMBS, TGDS, COXFA4, DTYMK, ATP5F1C, COX6C, PTGES2, ATP6V0E1, DOLPP1, ITPA, HDDC2, MOCS2, DPM2, SDHC, GPX4, FDPS, UMPS, NDUFB4, PTS, SRM, IDH3B, UQCRH, NDUFS3, NDUFB5, CRYL1, MMAB, NDUFV1, ATP5PD, HSD17B10, ATP5MF, TK1, NDUFA6, UQCR10, NME3, COX6A1, DHRS4, COQ3, NDUFB10, GYG1, NDUFB1, ATP5ME, DOLK, MDH1, PAFAH2, COX5B, ATP6V1E1, MPST, DPM1, COX7B, DCTPP1, ATP5MC2, SUCLG1, GSS, GPAA1, NAGLU, NME1, NDUFA1, PYCR1, NSDHL, ATP5PO, NIT2, SDHD, UCK1, COX7C, DHCR7, NDUFB9, ATP6V1F, ACOT8, NDUFB2, ELOVL1, APRT, HDDC3, SIRT6, NME4, UQCRQ, PGP, PPT1, IDH3G, ATP6V0B, GSTO1, ALG3, GGPS1, OXSM, COX4I1, COX7A2, IDI1, GMPR2, UROS, UQCR11, MVD, NDUFS2, NDUFA12, POMGNT1, B4GALT2, COX7A2L, NDUFS5, DERA, DHRS4L2, NDUFS4, AHCY, PNP, PCCB, GALK1, NDUFA11, NT5C3B, G6PC3, NDUFB11, PDE6D, GPX1, ATP6V1G1, B4GALT3, PYCR3, SDHB, COQ5, ADH5, HMGCL, DGUOK, NDUFA2, EBP, NDUFC1, ATP5F1D, PDHB, PIGU, HAGH, UQCRC2, FPGS, NUDT5, FLAD1, GUK1, DPM3, UQCRC1, NFS1, UQCRB, PIGC, COX17, AKR1A1, NDUFB3, ACAT2, TST, NDUFS7, ATP5PB

Column: KONI_A_2340154_SM1804.xlsx-Supplemental_Table_3-Unnamed_3
Genes (45): VAC14, LRRC69, ITGA8, GPATCH2, AEBP1, STX11, CBX1, ING1, ASCL1, IKBKB, ITGA3, KLF2, PDPN, CA9, GLYCTK, CD36, CMA1, DHRS11, CITED2, DLEC1, CCR7, TPSAB1, PPP1R12B, SAXO4, IL1B, CAV1, ARRB2, CHI3L2, ANKIB1, CARNS1, CDK4, CCL23, ARHGEF9, S1PR1, NAPSA, CXCR4, CD27, CNKSR1, FXYD7, KRT6A, AGR2, SLC29A4, AZU1, CD59, AKAP6

Column: KONI_A_2340154_SM1804.xlsx-Supplemental_Table_4-Supplemental_Table_4_Metabolic_genes_in_the_metabolic_scoring_model
Genes (22): GLA, AKR1B10, ODC1, TKT, AKR1C3, UGDH, TALDO1, GSR, PGD, G6PD, ME1, UGT1A6, DDC, CMBL, SUCLG2, CBR3, MAOA, ALDH3A2, CYP4F3, PEMT, CBR1, IDH1

Column: KONI_A_2340154_SM1804.xlsx-Supplemental_Table_5-Gene
Genes (21): ODC1, G6PD, GLA, ALDH3A2, ME1, CBR3, TKT, GSR, IDH1, PEMT, AKR1C3, UGT1A6, CMBL, UGDH, MAOA, CBR1, CYP4F3, AKR1B10, SUCLG2, DDC, PGD
